Gene lists read by software from the paper's tables and supplementary files (Rummagene). Names were converted to human gene symbols, whatever the organism studied; row order is not kept.

Genes (29): ABLIM3, ACVRL1, ALDH1A1, ATP1B2, C1QTNF5, C2CD4B, C3, CFHR3, CX3CL1, CYB561, ESAM, FOXD2, GPM6B, HRC, IGF2, IGSF1, LAMA4, LAMB2, LHFPL6, MATN2, MOXD1, MYLK, PRPF19, SPON1, TFPI, TGFB3, TIE1, TMEM204, TNC
Column: pone.0029922.s001.pdf-76-GALNTL4

Genes (28): ADRA1B, ARHGEF25, ARHGEF26, BCL2, C4B, CCDC3, FILIP1L, FMO1, HEPH, HOXB9, IFI27, INHBB, ITGB4, ITIH3, LAMC3, LGI4, MYO5C, NFIA, OLFML1, RAPGEF3, RASIP1, SLCO2B1, SOX8, SPRY4, SULT4A1, TMEM176B, ZCCHC24, ZNF366
Column: pone.0029922.s001.pdf-77-RHBDF1

Genes (27): ABCB1, ABCG2, APLN, BGN, C1orf115, CCM2L, COL14A1, COL20A1, COL6A2, CPNE6, CXCL9, DKK3, ECRG4, ERG, FAM110D, FKBP10, FLT1, IGF1, NEFL, PI16, PROCR, RERG, SBSPON, SNCG, SYT4, TMEM176A, TSPAN12
Column: pone.0029922.s001.pdf-78-FMOD

Genes (25): ADAMTS9, APOL6, BCAN, CARD10, CAVIN2, CLSTN3, DNASE1L3, EML2, FBLN2, FILIP1, GIMAP8, ITM2C, KIAA0319, LMTK1, PLA2G5, POLR3E, RAB6B, RNASE1, RSPO3, SASH1, SEMA5B, SLC30A4, TRPM3, TSPAN9, WNT6
Column: pone.0029922.s001.pdf-79-CIRBP

Genes (26): ACP2, ADAMTSL2, AHNAK2, ANO2, BRD3, BST2, CDHR1, CHST2, F2R, FGD5, IP6K3, ITGA6, JAG1, LHX6, NCALD, PDGFB, PERM1, PON3, RASGRP3, SELENOP, SH3D19, SLAMF8, SYTL2, THBS4, TINAGL1, ZNF683
Column: pone.0029922.s001.pdf-80-CYYR1

Genes (27): ADAM33, ADGRA2, ARHGEF16, ARHGEF9, BHLHE41, CCDC8, COLEC11, FBXL17, GDF10, GIMAP5, GLI1, GPRC5C, HEY1, HTRA3, KANK2, KANK4, KCNJ10, MRGPRE, PALD1, PLA2G2D, PLEKHG1, PLXND1, RASL12, SEPTIN4, TDRD10, TTC39A, VIPR2
Column: pone.0029922.s001.pdf-81-ATP2B4

Genes (22): A4GALT, ANGPTL2, CCR3, CD163L1, CILP, CLEC3B, EGFL8, FBXO2, GRIN2C, PAQR8, PDLIM5, PFKFB3, PROS1, SLC39A7, SLC7A4, SPOCK2, STON1, SVEP1, SYNGR3, TAF5L, WFDC1, ZNF264
Column: pone.0029922.s001.pdf-82-PLA2G4C

Genes (24): ANGPT2, ANK3, ATM, C1QTNF1, COX4I2, CYP27A1, EHD3, FABP3, GPRC5B, HSPA12B, IDO1, IRAG1, LAMA5, MCAM, MPHOSPH8, NOS3, PDLIM2, PFDN6, PLCD4, PLXNA4, RETSAT, SEMA4C, TNFRSF4, ZBTB46
Column: pone.0029922.s001.pdf-83-EDA

Genes (24): ACKR3, AEBP1, APP, ASTN2, CCND2, CNKSR3, EMID1, FZR1, GEM, GGT7, LGI3, MAP7, MOB3B, NOL4L, NOTCH4, NRCAM, OPN4, PHLDA1, PLLP, PPFIBP1, PPP1R12B, RALGDS, RGS11, ZBTB6
Column: pone.0029922.s001.pdf-84-SORBS2

Genes (23): ARHGAP26, ARVCF, CPEB3, EFNA1, EXOC3L1, FAXDC2, GSN, GUCY1B1, HRH1, ITGA1, KIAA0930, KRTAP6-3, MYOG, NRXN3, OLFM1, PLPP1, PRKAR1B, RNASEL, RTL5, SERPING1, STAB2, TTYH2, ZFYVE9
Column: pone.0029922.s001.pdf-85-AK124281

Genes (24): AIFM2, ASB9, CCDC71, CCR5, CTSC, F8, FAM43A, GIPC3, GPR162, ITGA9, NLGN3, OPN1LW, OR5H1, PDZK1, PPP2R2C, PRUNE2, PTCH2, RAPGEF3, SLC22A17, TBXA2R, TTC17, TXLNB, VWA5A, WNT4
Column: pone.0029922.s001.pdf-86-GPR20

Genes (20): ADAMTS4, AMIGO1, CBX7, CD47, CLU, DRD2, EPHB4, FAABTP, HDAC11, IL17RE, KIAA1614, MICALL2, MPZL2, NES, PPP1R21, PRKAG1, SNPH, TMEM255B, TNFSF4, ZNF337
Column: pone.0029922.s001.pdf-88-BC014346

Genes (22): ADCY6, APOL2, CELA2B, CLIC2, DNPEP, ENDOD1, FAM167B, GPR37L1, KCNMA1, KRTAP13-4, LAX1, MAGED4, MFHAS1, MMP28, NHERF2, PMEPA1, RASGEF1C, SFTPC, SHANK3, TMT1A, TTC33, UGT2B10
Column: pone.0029922.s001.pdf-89-PRKCBP1

Genes (18): ACVR1B, ADGRG6, ATP6V1H, CDKL2, COX6B2, HIVEP2, KIF3C, LYNX1, LZTS1, MUC3A, PGBD5, PLG, PRRT1, SCAMP4, STX6, TAF3, TOM1L1, ZBTB20
Column: pone.0029922.s001.pdf-90-PPFIA3

Genes (19): APOLD1, BSPRY, CALM1, FTCD, GPLD1, IGF2R, KLK2, LAMP1, MMP23B, MYH14, PANK2, PMP22, SLC45A1, SLC6A12, SPRYD3, TAAR2, TMEM59L, TRIM2, ZNF182
Column: pone.0029922.s001.pdf-91-GUCA1A

Genes (23): ACAD10, APOL1, BICD1, CLASRP, CLEC10A, DOHH, HNRNPAB, IL9R, NAP1L4, NPFFR1, PIP5K1A, PSEN2, RAD23B, RXFP3, SEMA4F, SLC60A2, STARD9, SUOX, SYT9, TMEM140, UTP23, ZNF282, ZNF652
Column: pone.0029922.s001.pdf-92-LOC150763

Genes (22): ALDH5A1, AP3M1, ASB8, CD2BP2, CLCN1, COL7A1, DNAJC7, DOCK9, DTNB, GNG13, HES5, HOXA10, IFNA4, INSR, KRTAP2-1, LENG9, MYO18A, NDUFC2, NOTCH1, NOTCH3, PACSIN2, SCARA5
Column: pone.0029922.s001.pdf-93-OSBPL1A

Genes (21): ALS2CL, CFAP410, DCLK2, GJC2, GPR146, GPR161, HMCN2, HSPA12A, MRPL30, MTARC2, PHF20, POPDC2, PTK2, RGMA, SLC25A27, SUN2, TLN2, TMEM37, TNIP2, TNRC6B, WNT10A
Column: pone.0029922.s001.pdf-94-FRY

Genes (20): ACACB, ADRA1D, AIRE, CDSN, COL23A1, CORO2B, CYP2B6, EBI3, GTF2H4, LBX2, LSS, MYO1D, NEUROD2, PDIA3, POLE, PRMT2, S1PR5, SLC8A2, TRIM47, ZBTB38
Column: pone.0029922.s001.pdf-95-THC2693398

Genes (21): ABCA5, ACADS, GABBR1, GANAB, HSD17B1, HYAL1, LTBP4, MADCAM1, MELTF, MST1R, OR52K2, PBXIP1, PDAP1, SARDH, SFTPA1, SH3BGR, ST3GAL4, TAOK3, TEF, WHRN, ZSWIM8
Column: pone.0029922.s001.pdf-96-ZFP90

Genes (23): C6orf89, CELSR2, CHRNB2, CLDN7, DCST2, ETNK2, FUS, HAAO, HSD17B14, KCNIP2, MAP9, MEF2C, PEX5, PODXL, PPP1R3F, SLC4A11, SYNM, TMPRSS6, TNNT3, TOLLIP, TRAF1, TSPAN1, ZSCAN18
Column: pone.0029922.s001.pdf-97-AK123431

Genes (21): ADAM15, AKAP12, AQP11, ASB4, CABP4, CHST10, DNAAF9, KRTAP10-10, LGR6, PFKFB2, PNMA2, POLD2, PRPS1, RXRB, SAP18, SLC23A2, SLC2A11, SMARCD2, SYT15, TIPE1, WBP1L
Column: pone.0029922.s001.pdf-98-ATRN

Genes (26): CACUL1, CDIPT, CPE, ENOX2, ESCO1, FADD, GAL3ST4, GALNT11, GPAT4, HIF3A, HPN, JRK, KIF3B, LMAN1L, MBNL2, MMP19, NBPF1, NEDD4L, OXTR, PHC1, PKNOX2, PNPLA7, PTP4A3, RAB14, TECPR2, USP31
Column: pone.0029922.s001.pdf-100-VPS35

Genes (20): ADGRD2, AKT3, CMTR1, CTDSPL, DCAF11, FLT4, GPD1, GPR42, HAGHL, INPP5E, KRTAP4-12, MAPK3, MYOM1, NCOA7, PLCH2, PTGDR, SCARF1, SH3BGRL2, SLC6A18, ZAN
Column: pone.0029922.s001.pdf-101-STK32C

Genes (30): ADCY5, ADGRL3, C1QTNF6, CILP2, CISH, CNDP2, FBXO34, FRMD1, H6PD, ING5, IRF2BP2, MAGEE1, NDRG3, NRIP2, NUMA1, OXCT2, PKN3, RAB35, RAD50, RER1, S1PR2, SLC17A7, TBC1D2B, TEX2, TEX29, TNNI1, UPK2, USP17L2, ZCCHC12, ZNF808
Column: pone.0029922.s001.pdf-102-AK095904

Genes (22): ASB13, CLDN9, DLST, FAM131A, FAM219B, FBXO15, FLOT1, INHBC, KCNQ3, KCTD2, MECP2, ORMDL3, PANK4, PLCXD2, PROP1, PRPF40B, SAMD14, SIRT3, SLC6A13, TMEM115, VPS13D, WNT11
Column: pone.0029922.s001.pdf-103-UMOD

Genes (23): ABHD6, AP3S2, CHD8, CIMAP1D, EPN3, FHOD3, HRH2, HS1BP3, KLHL22, KRT31, KRTAP19-1, LGALS3BP, LZTS2, MLEC, PRSS8, SF3B3, SNX24, SUFU, TFF1, TUT1, UPK3B, ZKSCAN5, ZNF346
Column: pone.0029922.s001.pdf-104-UPF3A

Genes (17): ACR, ADARB1, ALAD, ALMS1, ANKRD33, CC2D1B, EGLN2, FAM181A, FBXW4, FIBCD1, GPR12, KLHL42, LRRC27, RSPH6A, TAOK2, WDR7, ZNF572
Column: pone.0029922.s001.pdf-105-AP2B1

Genes (20): ADAMTS13, AQP5, BBC3, CASKIN2, CD40, CFAP263, CHMP4B, CKAP5, DBT, HNRNPUL2, IL18BP, IRGC, MINDY1, PLCB3, PRMT7, SCNN1B, SLC36A3, SPATA20, SPTLC2, TCEAL6
Column: pone.0029922.s001.pdf-106-UBE2Z

Genes (28): AGAP4, CERT1, DAB1, DST, EEF1AKMT3, FKBP4, GJB3, GOLGA3, GOT2, ILRUN, INTS5, KIDINS220, NEK8, OBSCN, PALS1, PCDHB14, PEAR1, PLCG1, PRIMA1, PRRC2B, SEC63, SLC16A11, SNAP29, SPOUT1, TCEAL3, TIGD7, ZNF251, ZNF638
Column: pone.0029922.s001.pdf-107-FKHL18

Genes (23): ANKRD12, ANKZF1, C17orf58, CAPRIN2, CDKL5, DGCR2, DLG2, ELF5, EMILIN3, GPR68, GRB2, HDHD3, JAK3, KIF13B, MUC6, PARD3, PEMT, PRCD, RTN4RL2, TBC1D16, TBCD, TRIM7, VGLL4
Column: pone.0029922.s001.pdf-108-ANKRD50

Genes (20): CDC42BPA, CLCN3, CRYBB3, CYP3A43, DNAJA4, DNAL4, FAM168A, IGSF8, KCTD15, MAPK11, MEPCE, MOGAT3, OLIG1, PLEKHG6, RFK, RHEBL1, SETX, SPIDR, SYT2, ZNF589
Column: pone.0029922.s001.pdf-109-ADCY3

Genes (25): ANKRD17, ARF1, ARHGEF4, ARSD, BCAP31, CHST4, CLCN4, D2HGDH, DLG5, FBXW11, LCE1F, LLGL2, MAGI3, NOL6, PCYT2, ST13, SUPV3L1, TERF2IP, TMEM248, TMEM9, TOB2, TULP4, UBE2J2, WWP1, ZNF783
Column: pone.0029922.s001.pdf-110-CR590302

Genes (22): AP2A2, AP3D1, APTX, ASB16, CLASP1, COASY, FTSJ3, IKZF4, KRT85, LPCAT4, MTCL2, MYEOV, NKX2-5, PHETA1, PIK3R4, PNPO, RALA, RIPK4, SETD4, SLC22A7, SLC46A1, YLPM1
Column: pone.0029922.s001.pdf-112-Unnamed_0

Genes (26): ALDH6A1, ARFGAP2, ATG4B, ATXN7L3, C5AR2, CDS2, COG1, CSNK2A2, CYBC1, DDHD2, DDX54, DHRS1, GBF1, LBH, LY6D, PAK1IP1, PATZ1, PAX5, PPIL2, RAB5B, RUVBL1, SART3, SOX21, TANGO2, WDR59, ZNF341
Column: pone.0029922.s001.pdf-113-FLJ30092

Genes (25): AXIN1, BANP, CEP164, CHMP7, CROCC, CXXC1, DNAJC5, FAM20B, GAPVD1, HMHB1, HSP90AB1, IKBKB, KLHDC3, KLHL12, MIGA2, NFAT5, NUDT3, REXO4, SH2B1, SLC9A6, STK11IP, TRAF2, TRMT61A, YWHAB, ZNF446
Column: pone.0029922.s001.pdf-114-ARHGEF11

Genes (29): C19orf53, COA8, COP1, CSE1L, DDHD1, DDX20, EMC4, FAM204A, GTPBP10, KLHL18, LARP1B, LSM14A, NDUFAF4, NDUFAF7, NDUFV2, NFYC, NME6, PCBD2, PHAF1, PMPCB, PRKRA, PSMC4, RPF1, SPRTN, TMEM14B, TXNL4B, USP10, ZNF639, ZNF8
Column: pone.0029922.s001.pdf-115-DHX36

Genes (26): C1orf174, CEP57, CLPX, DNTTIP1, FBXL12, HDAC8, HNRNPD, ING2, METAP2, METTL6, MLH1, MRPL32, MRPL44, MRPL47, NAA10, NGLY1, NOA1, PPFIA1, PPWD1, PXMP4, SFR1, TIAL1, TIMM17A, TIMM50, TSN, TXN
Column: pone.0029922.s001.pdf-116-ZBTB41

Genes (24): AK2, ALG9, BUD31, CHCHD5, CTDSPL2, DNAJB11, ETNK1, FBXO9, MRPL53, NUDCD2, ORMDL2, OTUB1, PPP2R2A, PRPF18, PSMB3, RCBTB1, SDHAF3, SEPHS1, SF3B1, SHLD2, SNRPA, TIPRL, WDR36, ZNF586
Column: pone.0029922.s001.pdf-117-LZIC

Genes (28): ABCB7, BACC1, BTBD7, CDK5RAP2, CDK7, COPS8, CPSF6, EMC6, ENTR1, GLRX3, IMPDH1, JTB, MED1, MTMR6, NUP88, OSBPL8, PAPOLA, PNRC1, PPP1CC, SELENOF, TBC1D7, TFAM, TIMM9, TRMO, UBE2I, UCHL3, ZDHHC3, ZNF558
Column: pone.0029922.s001.pdf-118-RECQL

Genes (20): AFF4, AGFG1, ANP32E, BCAS2, C1QBP, CCNK, GID4, MED28, MPC2, MRPL54, POLR2D, SPCS1, STX18, TDG, TENT2, USP39, YBX1, ZNF256, ZNF548, ZNF780B
Column: pone.0029922.s001.pdf-119-UBA52

Genes (25): ANKRD13A, ANKRD49, ARHGDIA, ASCC3, BOLA2, CCNE1, CGGBP1, CHRAC1, CNOT1, COA1, DR1, E2F3, FKBP1A, GMPPB, HIGD2A, IREB2, LSM8, MCM6, MRGBP, ODF2, SRSF11, TIPIN, TMA7, UBA6, YY1
Column: pone.0029922.s001.pdf-120-NCOA4

Genes (22): AFG2B, CD46, CIAO2A, CRACR2B, CREB1, DHX15, DOCK7, ING3, KMT5A, PANK3, PIAS2, POLE3, PPM1A, RPS19, SAAL1, SFXN1, SH3GLB1, SMG1, SNRNP25, TEX30, TIMM29, ZNF207
Column: pone.0029922.s001.pdf-121-ARIH1

Genes (23): APLF, APRT, ATP5F1B, ATP5MF, ATPAF2, BNIP2, BROX, BRWD3, DUSP12, EIF3F, EIF3I, EXOSC8, G2E3, KIAA1143, NOP10, RNMT, SCYL2, SDHB, SGPL1, UBE2V1, WDFY3, YWHAE, ZNF614
Column: pone.0029922.s001.pdf-122-LOC732268

Genes (22): ANAPC15, CANT1, CAT, CLMB, EEF1B2, GRPEL2, GSR, IER3IP1, ILF2, NAA50, ORMDL1, PACRGL, PEX13, RASA2, RLF, RMND1, RPL35, SAR1B, SMAP1, SMC5, TMX3, ZCCHC8
Column: pone.0029922.s001.pdf-123-Unnamed_0

Genes (20): BUB3, CDC42SE2, CEP76, CMC2, CREBBP, HP1BP3, LGALSL, MAPK1, MPHOSPH9, MTHFSD, PPIH, RBM25, RPL26L1, SRSF3, SRSF7, SUV39H2, TALDO1, VRK1, ZDHHC20, ZNF440
Column: pone.0029922.s001.pdf-124-CYP4F2

Genes (17): APOM, CBLL1, CDCA7L, COPS3, CSNK1G3, H2AZ1, HSPA4, ING1, NAPG, PRELID1, SLC25A40, SP1, SZRD1, TMEM33, TRA2B, TTC39C, UBE2D3
Column: pone.0029922.s001.pdf-125-SMARCD1

Genes (21): ANKRD2, ASB7, CNIH4, DTYMK, EDRF1, FAM76B, GPSM2, HNRNPA3, IFRD1, LIN7C, PDK3, PSEN1, RHOF, RNF170, UBE2D2, UFM1, USF2, UXT, WEE1, XRN1, YTHDF3
Column: pone.0029922.s001.pdf-126-CCDC59

Genes (16): CKAP2, CNEP1R1, DNAH11, GTF3C3, H2AZ2, IMPACT, MAPK14, MAPKAPK3, MMADHC, RAF1, RMND5A, RPL34, SAP30, SLC25A5, TMEM237, TMEM70
Column: pone.0029922.s001.pdf-127-EIF5A

Genes (21): CAMTA1, CCSAP, CLEC2D, H2AC11, HACL1, LRIG2, LSM11, LYPLA1, MAD2L2, NFYA, PIAS2, POC1A, RAB5IF, RHOG, RXRA, SRSF6, STK10, TACC3, TAF10, TKT, VCPKMT
Column: pone.0029922.s001.pdf-128-C4orf15

Genes (14): BOD1L1, CA5B, CHAF1B, COXFA4, LIN7A, MALT1, MAPK1IP1L, NCAPD2, RHOA, RPL29, SRSF10, TMEM170A, USP6NL, ZMYM5
Column: pone.0029922.s001.pdf-129-AY129015

Genes (18): DERL2, H2BC12, HELLS, KCNN4, MAP2K3, MCL1, MIER1, MYCBP, PAFAH1B1, PHTF2, PPIA, PURB, RNF114, RPL23A, RPS2, SEPTIN11, SIAH1, UBE2J1
Column: pone.0029922.s001.pdf-130-THC2588312

Genes (20): ACSL1, BTG1, CAPN1, CCNT2, CKLF, CMTM7, DDX3X, DPH3, ELOVL5, KATNBL1, LRRC57, MIS18BP1, MSRB1, NAA30, RBM3, RPL22L1, RSPH3, TRDMT1, TRIM59, VTI1A
Column: pone.0029922.s001.pdf-131-ERO1LB

Genes (19): ABHD5, CFLAR, CNOT6, EIF4A2, ENAH, GPX7, H2AX, KCTD9, KNSTRN, MASTL, MDM4, MRPS30, NHLRC2, RABGEF1, STK4, U2AF1, UBE2D1, ZBTB25, ZBTB44
Column: pone.0029922.s001.pdf-132-AI090167

Genes (18): ANKRD44, ARF1, ATAD2, CENPH, CYBA, GMNN, H2BC14, LSM3, MNS1, NR2C1, POLR2A, RAB27A, SLC6A6, SPATA33, SPDL1, STK38L, SYNCRIP, UBE2T
Column: pone.0029922.s001.pdf-133-SEPT9

Genes (18): BID, CDC40, CKS1B, EHD1, H2AC25, H2BC21, HUS1B, MSI2, MTFR2, NDC1, PCGF5, PDK1, PGAP1, PIF1, RCC1L, SMCHD1, TMPO, WDR76
Column: pone.0029922.s001.pdf-136-TPM1

Genes (18): AGO4, ARPC1B, BCL2L13, CDCA3, EDEM1, GLRX, H2BC15, HAUS2, NIN, PLP2, PPP4R2, RNF141, ROCK1, RPL39L, RPS15A, SERPINB8, SHCBP1, ZMYM2
Column: pone.0029922.s001.pdf-137-ODC1

Genes (16): AGO2, ATP11C, CENPM, COTL1, DBF4, FANCB, IER5, KLHDC7B, LCOR, PABPC3, PRC1, PRKAA1, PTPRJ, RFLNB, SKIL, UBE2W
Column: pone.0029922.s001.pdf-138-CDKN3

Genes (16): ACER3, ALG13, CCNL1, CEBPG, CEP152, CNN2, DYNLL2, ENDOG, FEM1C, H2AC12, H2BC13, NFIL3, PA2G4, SMC4, WDR62, ZWINT
Column: pone.0029922.s001.pdf-139-GLIPR1

Genes (17): AURKA, BAG4, CD44, EAF1, FANCA, FTHL17, GMFB, IL17RA, MED23, MICB, MTFP1, PPP1R15B, RPE, SACK1D, SPC24, SPECC1, TCP11L2
Column: pone.0029922.s001.pdf-140-PIGA

Genes (20): APBB1IP, AUNIP, BHLHE23, FAM209A, FAM8A1, FGD3, GRIN2D, H2AC15, MCUB, MELK, MIDN, ORC6, POLQ, SDE2, SERPINB1, SGO1, TIA1, TSPO, ZBTB7B, ZNF197
Column: pone.0029922.s001.pdf-141-EZH2

Genes (21): ACAP1, ACSS2, ADAM9, ASF1B, ATP13A3, CD79A, CDC20, E2F7, GOPC, H2BC17, IFITM5, JMY, PARPBP, RAD54L, RC3H2, RECK, RELT, SPC25, SPCS3, TSPAN10, VSIR
Column: pone.0029922.s001.pdf-142-COX6A2

Genes (19): CDT1, CEP55, DHFR, FAR1, GABPB2, GALR3, GINS2, H2BC3, H2BC9, HDAC4, NUB1, PHF19, PTP4A1, PTTG2, TMC8, TOB1, TRIB1, USP3, WNK1
Column: pone.0029922.s001.pdf-143-BF858887

Genes (21): ADM, AGAP3, CENPE, CENPW, CKS2, DEPDC1, GTSE1, H2BC26, HACD4, KLHL7, RAP2C, RP2, RUMY1, SERP1, SERTAD2, SKA3, SPAG5, TNFRSF10C, TPX2, VCPIP1, ZFAND5
Column: pone.0029922.s001.pdf-144-EMP3

Genes (24): ARHGAP11A, ATP11B, AURKB, DLGAP5, FANCD2, FEM1B, H2AC20, H2BC5, H3C4, IRAK3, IRX3, KIF2C, NCF2, PABIR2, PKMYT1, PPIG, RAB27A, ROPN1L, RRP1B, SKP2, SLPI, SUSD3, TLE3, TRIM35
Column: pone.0029922.s001.pdf-145-TTK

Genes (26): ABL1, BUB1, CEBPE, CHEK1, ELF4, ESPL1, FCRLB, FOXM1, H1-4, H2AC17, H2BC11, HMMR, JAML, LRRC25, NACC2, NCF4, NFKBIZ, NUAK2, NUF2, PBK, PTGS2, PYGL, RAC2, SYTL1, TUT7, UTS2R
Column: pone.0029922.s001.pdf-146-HIST1H1D

Genes (21): ATP23, BUB1B, CEBPB, CENPN, E2F1, FNDC3B, IKZF1, IRX5, KIF15, KLF6, LRRK2, MXD1, NCAPH, NPAS3, NUSAP1, OTUD1, PDE4D, RRM2, SERPINA1, SNX5, TYMS
Column: pone.0029922.s001.pdf-147-CEACAM4

Genes (27): ADGRE1, ARHGAP15, BANK1, CEBPA, F5, G0S2, H1-2, H2AC19, H2AC21, HK2, ID2, KIF11, KIF20A, MAD2L1, NAMPT, NIBAN3, NOD2, OIP5, PTTG1, RAB11FIP1, RIN3, SOD2, STXBP2, TICRR, TK1, TROAP, UCN2
Column: pone.0029922.s001.pdf-148-KIF4A

Genes (25): ALOX5, ANXA8, BST1, CCNA2, CCNB1, CDA, CDC45, CENPF, CENPU, H2AC7, H4C1, HASPIN, ITGAL, MLC1, NCAPG, PCLAF, PLAC8, PRAM1, PSORS1C2, RTKN2, SLC11A1, SLC30A1, SPI1, UHRF1, ZSCAN10
Column: pone.0029922.s001.pdf-149-Unnamed_0

Genes (24): ANPEP, ASPM, CD69, CDC6, CDCA2, CDCA8, FGR, GPR84, H2AC16, ICAM3, IL1RN, LGALS12, MBD2, MPIG6B, MYO1G, PLAUR, PLK1, POU2AF1, PTPRE, TMEM154, TNNT1, UBE2C, ZBTB24, ZC3H12A
Column: pone.0029922.s001.pdf-150-TAGAP

Genes (28): ALOX5AP, APOBEC3B, BCL2A1, BIRC5, C11orf21, CCNB2, CD19, CD37, CST7, CXCL1, FCRL5, FPR1, HCAR3, IL18RAP, IL1B, KIF23, KRT23, LILRA2, MGST1, MS4A1, NCF1, NFE2, P2RY2, PIMREG, SIGLEC5, SLC16A3, STK17B, TREM1
Column: pone.0029922.s001.pdf-151-AY358224

Genes (23): AQP9, BLK, CAMP, CSTA, CTSG, DEFA3, DEFA4, FCN1, FCN2, HSH2D, LILRA3, LTF, LYZ, MNDA, MPO, PPBP, PRG3, RETN, RGR, S100A8, S100A9, S100P, VNN2
Column: pone.0029922.s001.pdf-152-SERPINB2

Paper: PMC3253802 (part 2 of 2)
